Paper: PMC8498966
Gene lists read by software from the paper's tables and supplementary files (Rummagene). Names were converted to human gene symbols, whatever the organism studied; row order is not kept.

Column: mmc9.xlsx-Table_S3-Unnamed_1
Caption: Supplementary Table S3
Genes (55): ASH2L ATF2 BACH1 BCL11A BRCA1 CBX5 CBX8 CEBPB CHD2 CHD7 CREB1 CTBP2 CTCF E2F6 EGR1 EP300 EZH2 FOSL1 GABPA GTF2F1 HDAC6 JUN KDM1A KDM4A KDM5A MAFK MXI1 NANOG NRF1 PHF8 POU5F1 RAD21 RBBP5 REST RFX5 RNF2 RXRA SAP30 SIN3A SIRT6 SIX5 SP1 SP2 SP4 SRF SUZ12 TAF1 TAF7 TBP TCF12 TEAD4 USF1 USF2 YY1 ZNF143

Column: mmc9.xlsx-Table_S3-Unnamed_2
Caption: Supplementary Table S3
Genes (55): ATF2 BACH1 BCL11A BRCA1 CBX5 CBX8 CEBPB CHD2 CHD7 CREB1 CTBP2 CTCF E2F6 EGR1 EP300 EZH2 FOSL1 GABPA GTF2F1 HDAC6 JUN KDM1A KDM4A KDM5A MAFK MXI1 NANOG NRF1 PHF8 POU5F1 RAD21 RBBP5 REST RFX5 RNF2 RXRA SAP30 SIN3A SIRT6 SIX5 SP1 SP2 SP4 SRF SUZ12 TAF1 TAF7 TBP TCF12 TEAD4 USF1 USF2 YY1 ZNF143 ZNF274
